Paper: PMC6546784 (part 1 of 2)
Source: Rummagene, which extracts columns of genes from supplementary tables. Genes are given as human symbols even where the study used another organism, and not in the table's order.

Column: 41467_2019_10248_MOESM5_ESM.xlsx-Supplementary_Data_2-Unnamed_1; 41467_2019_10248_MOESM5_ESM.xlsx-Supplementary_Data_2-Unnamed_6
Caption: Supplementary Data 2
Genes (109): ABCG4, ACAA2, AHRR, ANAPC1, ANHX, AP5Z1, APRT, ARHGAP11A, ARRB1, ATP13A3, ATP23, CAMK2N1, CCM2L, CDH23, CDT1, CHMP3, CHRNB4, CLPTM1L, CNOT6, COL27A1, CPN2, CSTPP1, CTBP2, CUX1, CYP11B1, DCAF1, DCDC1, DELE1, DMAP1, DNAJC27, DSCAML1, DYSF, EBF3, EMX2, EN1, EXOC3, FAM153A, FAM53A, FANCA, FBXO25, FXYD2, GBX2, GJA9, GLI3, GPHRA, GSDMD, HCK, HNRNPAB, ITGA10, JAM3, KCNF1, LRRC15, LRRC37A3, MAD1L1, MAFA, MAFK, MEIS1, MELK, MRPS25, MYCBP, MYO5B, NKX1-1, NUP210, PCDH1, PCDH12, PDCD6, PDIA6, PDRG1, PLP2, POU6F2, PPP1R12B, PRDM16, PRKRIP1, RCOR1, REEP1, RNF14, RNF212, ROCK1, RPH3AL, RPS25, RPS6KA1, RRAGC, SDHA, SIL1, SKAP2, SLC37A2, SLC37A4, SLC9A3, SMG6, SNX8, SPON2, STK11IP, STK33, TACC3, TMEM129, TMEM218, TMEM87B, TNKS, TOP1MT, TPPP, TRAPPC4, TRIM29, TRIM49C, TSNARE1, TTC6, TUBGCP3, UVSSA, WNK1, ZC3H3

Column: 41467_2019_10248_MOESM5_ESM.xlsx-Supplementary_Data_2-Unnamed_2
Caption: Supplementary Data 2
Genes (778): AAR2, ABCA10, ABCA3, ABCA5, ABCB4, ABCB6, ABCB9, ABCC5, ABCG1, ABHD14A, ABHD14A-ACY1, ABHD14B, ACKR3, ACP2, ACSBG1, ACSS2, ACSS3, ACTG1, ACTN2, ACY1, ADAMTS17, ADAMTS7, ADAT1, ADCY3, ADD1, ADGRB1, ADGRB3, ADIPOQ, AGAP1, AGPAT3, AHRR, AIRE, AKAP6, ALDH1A3, ALDH2, ALDH7A1, ALDOB, ALG1, ALKBH3, ALPL, AMOTL2, AMPD3, ANAPC5, ANK2, ANKRD10, ANO9, AP2A2, APBB2, APC, APCDD1, APLF, APLP2, ARFGEF3, ARFIP1, ARHGAP25, ARHGEF17, ARID1B, ARID3C, ARLN, ARMS2, ASAP2, ASTE1, ASXL2, ATAD3B, ATP11A, ATP1B1, ATP5F1C, ATP6V0D2, ATXN1, AZIN2, B3GAT1, B4GALNT3, BAALC, BAMBI, BAP1, BARX1, BBS10, BBX, BIN3, BIRC6, BLZF1, BPI, BPIFB1, BRICD5, BRSK2, BTBD16, C10orf105, C11orf96, C12orf56, C1QTNF9B, C21orf58, C2CD2, C2orf68, C8orf90, CAB39L, CABP1, CACNA2D1, CALD1, CALM2, CALML4, CAMK1, CAMTA1, CAPN5, CARS2, CASP10, CBR4, CCDC122, CCDC138, CCDC144A, CCDC154, CCDC180, CCDC25, CCDC57, CCDC77, CCDC83, CCK, CCL19, CCL26, CCNB3, CCR9, CD177, CD1D, CD274, CD63, CD99L2, CDA, CDCP2, CDH1, CDH23, CDK2, CDK5R1, CDNF, CDS2, CDYL, CEBPD, CENPP, CEP19, CEP250, CEP41, CEP76, CFAP221, CFAP298, CFAP298-TCP10L, CFAP410, CFAP46, CFTR, CHKA, CHMP1B, CIBAR1, CKAP2L, CLCF1, CLCN5, CLN6, CLPTM1L, CMIP, CNOT7, CNTNAP3, COL14A1, COL16A1, COL18A1, COL22A1, COL23A1, COL26A1, COL6A6, COL9A3, COPB2, COPG2, COPS8, CPA1, CPSF2, CPXM2, CRELD1, CRTC3, CRYBA2, CSGALNACT1, CSMD1, CSNK2A1, CSTA, CSTPP1, CTSB, CUL4A, CYFIP2, CYP27A1, DCAF4L1, DCP2, DCTN4, DDX1, DDX60L, DENND3, DEPTOR, DGKZ, DGLUCY, DHRS3, DHRS7, DIABLO, DIP2A, DIPK2A, DKK3, DLG1, DMBT1, DMGDH, DNAH1, DNAH6, DNAJC25, DNAJC25-GNG10, DNAJC28, DNASE1L2, DNMT3L, DPCD, DPP6, DRC11, DTNB, DTX2, DUS2, DUSP2, DYNC2I1, E4F1, ECE1, EDNRA, EEF2KMT, EHMT1, EIF4E1B, EIF4H, ELAPOR2, ELP2, EMC3, ENO1, ENOPH1, ENTPD4, EPAS1, EPHB2, EPS8, EPS8L2, ERC1, ERCC6L, ERMP1, EVI5L, EVL, F10, F7, FAIM, FAM167A, FAM178B, FAM81A, FARP1, FARS2, FBRSL1, FBXO48, FBXW4, FBXW7, FCHSD2, FDFT1, FER1L5, FES, FGF1, FGFR4, FHIP1A, FKBP1A, FLCN, FN3KRP, FNDC9, FOXN4, FRMD4B, FRMPD2, FSCN2, FTCD, FURIN, FYCO1, GABRB3, GAGE10, GALM, GALNT14, GALNT9, GALT, GAPVD1, GART, GAS6, GATD3, GCC2, GCSAML, GCSH, GDF5, GGN, GGT1, GGTLC1, GLDC, GLDN, GLI3, GLRA2, GLT1D1, GLT8D1, GMEB2, GNG13, GNPNAT1, GOPC, GP1BA, GPHN, GPHRA, GPM6B, GPR161, GPR18, GPT2, GPX3, GRAMD2B, GREB1L, GRIN3B, GRTP1, GTF2IRD1, GUCY2C, HCRTR1, HDAC8, HECTD4, HIF1A, HIP1R, HK3, HLCS, HMGB3, HNRNPA0, HNRNPD, HNRNPDL, HNRNPLL, HPF1, HS3ST6, HSPA14, HSPG2, HTRA1, HTT, ID3, IFIT2, IFIT3, IFITM3, IFITM5, IFT54, INHBB, INIP, INSL6, INSYN2A, INTS10, IQCF1, IQCH, IQGAP1, IQSEC3, IRAK2, ISL2, ISM2, ITFG1, JAKMIP3, JMJD1C, JPT1, KANK1, KANSL3, KCNK9, KCNMB3, KCTD18, KDM2B, KDM4C, KIF6, KIN, KISS1R, KLF6, KLHL3, KLHL5, KLHL6, KMT5B, KRR1, L3MBTL1, LAMA5, LAMP1, LDHD, LETM1, LGALS8, LGALS9B, LGMN, LIAS, LIFR, LIMD1, LIMS1, LINS1, LIPA, LONRF2, LPL, LRCOL1, LRFN2, LRP12, LRRC14B, LRRK1, LSM14B, LTBP1, LY6D, LYAR, LYN, LYNX1, MAIP1, MAPK10, MAPKAP1, MCC, MCF2L, MCFD2, MCM3AP, MEST, MFN1, MICAL2, MIPEP, MISP, MMS19, MND1, MNDA, MORC3, MPPE1, MRPL22, MSANTD1, MTR, MTUS1, MVB12B, MX1, MX2, MXD3, MXD4, MYBL2, MYCN, MYL10, MYO15A, MYO1E, MYO7A, MZT2B, N4BP2L2, NAA20, NAPG, NAV2, NCBP2, NCBP2AS2, NCOR1, NDFIP2, NDST1, NDUFB9, NECTIN1, NEIL2, NEK1, NEK11, NEK3, NELFA, NELL1, NELL2, NETO2, NFKBIA, NFS1, NHEJ1, NLRX1, NME7, NMUR2, NOL8, NPAS3, NPS, NQO2, NR1H3, NRDE2, NRROS, NRXN3, NSD2, NSG1, NT5M, NUDT4, NUP85, OGFOD2, OGFR, OLFM2, OMP, OPRD1, OR1S2, OR2AK2, OR2T12, OTOP2, P2RY6, PAK1, PANK4, PARG, PBOV1, PCBP4, PCID2, PCNT, PCSK6, PCYT1A, PDCD6, PDE10A, PDE4DIP, PDGFRL, PDS5B, PELP1, PFDN4, PFKL, PGAP4, PGBD5, PGGHG, PGP, PHAX, PHC2, PHF10, PHF11, PHF20, PHYKPL, PICALM, PIGX, PINK1, PIP4K2A, PJA2, PKD1L2, PKNOX1, PLBD2, PLCG2, PLCH2, PLCL1, PLD5, PMEL, POC1A, POLD4, POLL, POLN, POLR1A, POLR3C, POLRMT, POU3F3, PPIL4, PPP1CB, PPP2R2C, PRAMEF1, PRAMEF9, PRDM16, PREX2, PRKAG3, PRKCE, PRKRIP1, PRMT2, PRR4, PRRT3, PSKH2, PSMC1, PSMD13, PSMD2, PSMD9, PSMG2, PSTPIP1, PTDSS2, PTPN13, PTPRO, PWP2, PXMP2, R3HDM4, RAB15, RAB17, RAB40C, RABGAP1L, RAD54B, RALB, RALGAPA1, RASGRF2, RASL11A, RB1CC1, RBL1, RBM26, RBMX2, RBP1, RFC2, RFESD, RGPD8, RGS12, RGS6, RHBDD2, RHCE, RHOBTB3, RHOF, RILPL1, RIN2, RINL, RMDN2, RNF141, RNF212, RNF4, ROMO1, RORA, RPL29, RPL6, RPL9, RPRD1B, RPS14, RPUSD4, RRM2, RRP1, S100B, SACM1L, SCAPER, SCARA3, SCARB1, SCARF2, SCNN1B, SCRT2, SEC24D, SEC31A, SELL, SERPINA3, SETD1B, SETD2, SETDB2, SFMBT1, SFMBT2, SFSWAP, SFT2D3, SGK1, SGO2, SH2B2, SH2D4A, SH3BP2, SHOC1, SHQ1, SIGMAR1, SIMC1, SIPA1L1, SIRAL1, SIRPB1, SIRT2, SLC12A7, SLC17A9, SLC29A3, SLC2A14, SLC4A7, SLC51A, SLC52A3, SLC6A11, SLC6A18, SLC6A20, SLC9B1, SLC9D1, SMARCAL1, SMPD3, SMPD4, SNCB, SNRNP48, SOD1, SORCS2, SORL1, SPATA9, SPATS2L, SPCS1, SPDYA, SPDYE18, SPECC1, SPI1, SPIDR, SPINK4, SPIRE1, SPNS2, SPNS3, SPOCK1, SPON2, SPPL3, SPRED3, SRGAP1, SRGAP3, SRP54, SRSF7, ST3GAL5, ST6GAL1, ST8SIA1, STAB1, STAG1, STARD13, STPG1, STPG4, STRAP, STX18, STX1A, SUCLG1, SUSD1, SUV39H2, SYT14, TACC2, TAS2R10, TAS2R31, TAS2R7, TAS2R8, TATDN1, TATDN2, TBC1D1, TBC1D23, TBCA, TBK1, TBL1XR1, TCF7L1, TCP10L, TCTN2, TEX48, TEX53, TFRC, TGIF1, TGM6, THBS2, THEM6, THOC3, THUMPD3, TICAM2, TKT, TLX1, TM2D3, TMCO4, TMED2, TMEM131L, TMEM156, TMEM209, TMEM242, TMEM255B, TMEM268, TMEM273, TMEM97, TNFRSF14, TNFRSF19, TPCN1, TRAPPC10, TREML1, TRIM2, TRPM2, TSC2, TSGA13, TSNARE1, TSPAN3, TTC27, TTC3, TTC34, TTC6, TTC7A, TTC7B, TYW5, UBE2E1, UBE2E2, UGCG, UGGT2, UIMC1, ULK1, UNC5A, UNKL, UQCC4, URAD, USH1G, USP12, USP2, USP39, USP46, USP47, USP53, UTP18, VHL, VIPR2, VPS13D, VPS37A, WDFY4, WDR19, WDR59, WHRN, WNT6, WRNIP1, YEATS2, YTHDC2, ZBTB49, ZC3H12D, ZDHHC11B, ZFAND2B, ZFAT, ZFP37, ZFP90, ZFYVE28, ZNF121, ZNF138, ZNF343, ZNF346, ZNF385B, ZNF433, ZNF561, ZNF763, ZNRF1, ZP3

Column: 41467_2019_10248_MOESM5_ESM.xlsx-Supplementary_Data_2-Unnamed_3
Caption: Supplementary Data 2
Genes (806): ABCA2, ABCA3, ABCA4, ABCA7, ABHD16A, ABI1, ABLIM3, ABR, ACAD10, ACOXL, ACSF3, ACTL8, ADAMTS16, ADAMTSL5, ADAP1, ADARB1, ADD1, ADRA2C, AFG3L2, AFMID, AGPAT3, AGPAT5, AGPS, AIRE, AK9, AKR1C1, AKR1C3, ALDH7A1, ALPI, AMDHD2, ANKRD18A, ANKRD18B, ANKRD29, ANKRD36, ANKRD36C, ANKRD37, ANKRD49, ANKRD63, ANKS1A, ANO7, ANOS1, AP2A2, APBB2, ARHGAP12, ARHGAP19, ARHGAP45, ARHGAP8, ARHGDIG, ARHGEF11, ARHGEF2, ARID3A, ARL2, ARL6, ARRDC1, ASL, ASPG, ASPNAT, ATG2B, ATG4B, ATP5F1A, ATP6V0C, ATP8B3, ATP9A, ATRAID, AVPR1B, AXIN1, BAG5, BAG6, BAIAP3, BAMBI, BANF1, BANP, BCAN, BCAR3, BDH1, BHLHE41, BMERB1, BMP6, BRAP, BRF1, BRSK2, C16orf95, C1QTNF8, C1QTNF9B, C2, C21orf58, CA5A, CAB39L, CACNA1H, CAD, CAPN1, CAPN5, CARS1, CASP6, CBFA2T3, CBLN4, CCDC112, CCDC125, CCDC144A, CCDC166, CCDC33, CCDC57, CCDC73, CCDC85B, CCN2, CCN5, CCNF, CD151, CD55, CD8B2, CDC27, CDCA5, CDKN2AIP, CDO1, CDT1, CELF3, CENPF, CEP192, CEP57, CERT1, CFAP61, CFL1, CHID1, CHLSN, CHRNA7, CINP, CKB, CLCN7, CLDN4, CLDN6, CLDN9, CLIP2, CLNS1A, CLUL1, CNNM3, CNOT6, CNTNAP3, COA8, COL11A1, COL17A1, COL18A1, COL6A2, COMTD1, COPS9, COX18, CPNE1, CPZ, CRACR2B, CRAMP1, CRK, CROCC2, CSK, CSMD1, CST3, CST6, CTAGE9, CTC1, CTSW, CXCL1, CYP11B1, CYP2W1, CYP4Z1, CYSRT1, D2HGDH, DARS1, DBH, DDX39B, DECR1, DECR2, DEFB105B, DEFB106B, DFFB, DGCR2, DHX16, DIAPH1, DIP2A, DIPK1B, DLG1, DNAAF11, DNAAF19, DNAH17, DNAJC14, DNER, DNMT3L, DOCK10, DOK7, DPH7, DPY19L2, DPYS, DPYSL5, DRC1, DSE, DTL, DUOX1, DUOXA1, DUSP22, DUSP29, DZANK1, EBF2, EDF1, EEF1A1, EFEMP2, EFTUD2, EIF1AD, EIF2AK4, EIF2D, ENC1, ENTREP2, EP400, EPC2, EPG5, ERICH1, ESS2, EXD3, EXOC3L4, EXOC5, EXOSC10, FADD, FAHD2B, FAM187A, FAM193A, FAM20C, FAM234A, FAM240C, FAM76B, FAM9B, FANCA, FARP2, FASTKD2, FAU, FBLN1, FBLN2, FBLN5, FBXL16, FBXL7, FBXO25, FBXO31, FCRL3, FER1L6, FGD5, FGF12, FGF19, FGF3, FGFR4, FIBP, FIG4, FJX1, FKBP9, FLYWCH1, FOLR3, FOXC2, FOXF2, FOXG1, FOXJ1, FOXL1, FRMD4B, FTCD, GAB2, GAK, GAL3ST2, GAL3ST3, GALNT9, GALNTL5, GAN, GARIN4, GATA2, GCGR, GFAP, GFPT2, GGACT, GJA1, GK5, GML, GNPTAB, GNPTG, GNRH1, GOLGA8J, GON4L, GP1BA, GPC1, GPR15LG, GPR78, GPR83, GRAMD2B, GREP1, GRIK4, GRIN1, GSC2, GSDMD, GSTK1, GTF2H2C, GTF2IRD2, GTPBP4, HAUS1, HBA1, HBA2, HBM, HBQ1, HBZ, HDLBP, HEATR4, HEXB, HGH1, HHLA1, HIGD2A, HK1, HK3, HNRNPA0, HRAS, HSPA1B, HSPA9, HTT, IFT70A, IFT70B, IL19, IL32, IL4R, IL6R, ILRUN, IMPA2, INF2, ING2, ING5, INSRR, INTS4, INTS7, IRS2, IRX4, ISG20L2, ITFG1, ITGA4, ITGAV, ITPR2, IWS1, JAG2, JAM2, JPT2, JRK, KAT5, KBTBD12, KBTBD2, KCNN2, KCNQ1, KCTD5, KDM4B, KDSR, KEL, KIF1A, KIF5C, KIF6, KLC1, KLHDC4, KLHL27, KLHL3, KMT2C, KREMEN2, KRTAP10-10, KRTAP10-5, LAPTM4A, LAT2, LCE1C, LCOR, LCP2, LDLRAD4, LITAF, LMF1, LMNA, LMNTD2, LOC400499, LOXHD1, LRCH3, LRP2BP, LRP8, LRRC26, LRRC27, LRRC51, LRRC56, LRRC71, LRRFIP1, LSS, LST1, LTA, LTB, LTO1, LUC7L, LYAR, LYSMD4, MAB21L4, MAFA, MAMDC4, MAML2, MAN1B1, MAP1LC3B, MAP4K3, MAPK15, MAPK4, MAPKAPK5, MAPRE3, MARCHF10, MARF1, MASTL, MATN3, MC5R, MCF2L, MCHR1, MCM3AP, MCPH1, MCU, MCUB, MED13, MEF2A, MEFV, METTL25B, METTL2A, MFAP3L, MGAT4B, MICU1, MLIP, MLPH, MMP25, MRNIP, MROH1, MROH6, MRPL24, MRPL28, MRPL41, MRPL49, MRPL9, MRPS10, MTA3, MTCL1, MTHFSD, MTMR2, MTMR9, MUS81, MVD, MYO7A, MYOM2, MYOZ3, NAALADL1, NAPRT, NARF, NARS2, NBN, NBPF1, NBPF4, NCAM2, NCR3, NDOR1, NDUFA10, NDUFS7, NECAB1, NELFA, NELFCD, NEO1, NEU4, NFATC1, NFE2L2, NICOL1, NLGN1, NME4, NOMO1, NOMO3, NOP16, NPAS2, NPEPPS, NPHP1, NPIPA1, NPR1, NPRL3, NRARP, NRBP2, NRP1, NSD1, NSD2, NSG2, NSMF, NT5C3A, NT5M, NTN3, NTRK1, NUCKS1, NUMA1, NUMB, NUP88, NXN, OAZ3, OC90, OLFM1, OPLAH, OR2C1, OR2F2, OTOP1, OTUD7A, OVOL3, P2RX2, P3H2, PACS1, PAK1, PAQR4, PARP12, PASK, PBDC1, PCBP3, PCCA, PCGF3, PCNT, PCNX3, PCSK6, PCTP, PCYT1A, PDCD1, PDE2A, PDE6B, PDIA2, PDPK1, PDXK, PEAR1, PER2, PFAS, PFKL, PFKM, PGAP6, PGS1, PHAX, PHLPP1, PHYH, PI4KA, PIEZO1, PIGG, PIGQ, PIK3R1, PINX1, PKD1L1, PKIG, PKMYT1, PKNOX1, PLA2G12A, PLA2G4E, PLCG2, PLD6, PLEC, PLPP3, PNOC, PNPLA7, POFUT2, POLA2, POLN, POLR2D, POLR2I, POLR3F, POU5F1, PPIL2, PRDM11, PRELID1, PRKAR1B, PRR20G, PRR5L, PRRC2A, PRSS1, PSCA, PSD3, PSEN1, PSMG4, PSTPIP1, PSTPIP2, PTPDC1, PTPN9, PUF60, PUS1, R3HDM4, R3HDML, RAB10, RAB11FIP3, RAB25, RAB40C, RAB7A, RABL6, RACK1, RAET1G, RAG1, RASGEF1C, RASSF7, RBM38, RCOR1, REC114, RELA, RGL4, RGS11, RGS12, RHPN1, RHPN2, RIIAD1, RNASEH2C, RNF121, RNF130, RNF168, RNF208, RNF224, RNPS1, RORC, RP9, RPH3AL, RPN1, RPP25, RPS13, RPS3A, RRAS2, RRN3, RTP5, RUBCN, RUFY1, RUNX2, RUVBL1, S100A2, S100B, SAMD8, SBDS, SCAMP5, SCP2, SCRIB, SEC24B, SEC61A1, SELENOS, SEMA7A, SEPTIN2, SERHL2, SETD7, SF3B2, SGTB, SH3BP2, SHISAL2A, SIGLEC15, SIRPB1, SLBP, SLC19A1, SLC22A11, SLC22A23, SLC25A4, SLC25A51, SLC26A9, SLC30A3, SLC34A3, SLC3A1, SLC41A1, SLC41A2, SLC44A4, SLC51A, SLC5A6, SLC60A1, SLC6A19, SLC71A2, SLC7A11, SLC7A5, SLIT3, SLK, SLURP1, SLX9, SNED1, SNRPA1, SNX25, SNX32, SOX7, SPAG17, SPAG4, SPATA31F1, SPDYC, SPDYE1, SPECC1L, SPG7, SPINT3, SPIRE1, SPTBN2, SQSTM1, SRGAP1, SSPN, ST8SIA3, STAMBP, STK17A, STK25, STRA6, STRADB, STX18, SUGT1, SUN1, SVIL, SYN3, SYVN1, TACC3, TAF4, TAFA5, TARS3, TAS2R40, TAS2R60, TBC1D24, TBC1D31, TBC1D9B, TBCB, TBKBP1, TCERG1L, TCF3, TCP11, TDRD12, TDRD9, TEDC2, TFAM, TFDP2, TGFBR1, THADA, THAP4, THBS1, THOC1, TICAM2, TIMM22, TK1, TLK2, TM9SF2, TMC5, TMC6, TMED7, TMED7-TICAM2, TMEM100, TMEM128, TMEM129, TMEM191C, TMEM203, TMEM210, TMEM214, TMEM271, TMEM64, TMEM65, TMTC4, TNF, TNFAIP2, TNFRSF12A, TNIP2, TNK1, TNS3, TOP1MT, TOP6BL, TPRN, TRAF6, TRMT61A, TRPM1, TRPM2, TSLIG2, TSNARE1, TSPYL1, TUBB2B, TUBB4B, TUBGCP3, TUFT1, TXNDC2, TYW1, UAP1L1, UBALD2, UBL7, UBR1, UBXN7, UFSP2, UIMC1, ULK1, UNKL, UQCC4, USP17L1, VAPB, VDAC2, VGLL4, VN1R5, VPS41, VPS4B, VSX2, WAC, WDFY3, WDR17, WDR24, WDR35, WNT3, WNT8A, WNT9B, WWP1, XKR6, XPOT, ZBTB49, ZC3H15, ZC3H18, ZC3H3, ZC3H7A, ZCCHC10, ZCCHC14, ZCCHC2, ZFAT, ZFP41, ZIC2, ZIC5, ZNF141, ZNF205, ZNF438, ZNF569, ZNF570, ZNF596, ZNF623, ZNF707, ZNF718, ZNF721, ZNF732

Column: 41467_2019_10248_MOESM5_ESM.xlsx-Supplementary_Data_2-HGNC_symbol
Caption: Supplementary Data 2
Genes (717): ABCG4, ABLIM1, ACAA2, ACOXL, ACSM2B, ACTR3B, ADAMTS17, ADCYAP1, ADH1C, AFF3, AGAP5, AHRR, AKR7A3, AKT3, ALDH1A2, ALK, ANAPC1, ANAPC7, ANHX, ANKRD11, ANKRD44, ANKS1A, ANTXR2, AP1S2, AP5Z1, APCDD1, APIP, APPBP2, APRT, ARHGAP11A, ARHGAP15, ARHGAP42, ARHGEF4, ARL14EP, ARL9, ARMC12, ARMH3, ARRB1, ASAP3, ASCL1, ASH2L, ASIC4, ASPG, ATP12A, ATP13A3, ATP23, AUTS2, B4GALT2, BAG4, BBS2, BCAS3, BCL2L11, BCL2L14, BEND3, BHLHA9, BHMT, BLNK, BNIP2, BPIFC, BRMS1L, BTNL8, BTNL9, BUB1, C11orf87, C14orf180, C16orf78, C1orf35, C5orf15, CA5B, CALY, CAMK2N1, CAMTA1, CASZ1, CBFA2T3, CCDC136, CCDC141, CCDC24, CCDC90B, CCM2L, CD8B, CDC27, CDC40, CDH13, CDH22, CDH23, CDIP1, CDK10, CDRT15L2, CDT1, CEP112, CEP170, CFHR4, CHAT, CHFR, CHL1, CHMP3, CHPF, CHRNB4, CHST2, CHTF8, CIROZ, CLDN12, CLDN18, CLK4, CLPSL1, CLPSL2, CLPTM1L, CLTC, CMTR1, CNOT6, CNTLN, CNTRL, COL15A1, COL27A1, COLQ, COQ5, COX8A, CPLX1, CPLX2, CPM, CPN2, CPS1, CRACR2A, CRTC3, CRYL1, CRYZL1, CSMD2, CSNK2A1, CSTPP1, CTBP1, CTBP2, CTIF, CTNNA1, CUX1, CYP11B1, CYP26A1, DAB2, DCAF1, DCDC1, DDHD2, DEFB115, DEFB116, DEFB118, DEFB119, DEFB121, DELE1, DENND1A, DGKQ, DHRS11, DHX40, DMAP1, DMRTA2, DNAJC11, DNAJC27, DOC2B, DOCK8, DONSON, DPH1, DPH6, DPM1, DPP4, DPY19L2, DRD5, DSCAML1, DTX1, DYNC1I2, DYSF, EBF3, EDDM3A, EDIL3, EEF2KMT, EFNA5, EFR3B, EGLN3, EIF2AK3, EIF4EBP1, EIPR1, ELFN1, ELP3, EMX2, EN1, ENKUR, ENOX1, ENTREP2, EOMES, ERCC6, ETV1, ETV5, EXOC2, EXOC3, FABP1, FAM153A, FAM53A, FAM86B1, FAM86B2, FANCA, FAP, FBXO10, FBXO25, FBXO28, FGF13, FGF14, FICD, FIG4, FILIP1L, FKBP5, FLNC, FMN1, FOLH1, FOXC1, FOXD4, FOXF2, FOXI3, FOXP1, FOXQ1, FREM2, FRMD4A, FSTL1, FTO, FXYD2, GAGE12J, GAK, GAPVD1, GAS7, GBX2, GCC2, GDPD1, GGNBP2, GJA9, GJC2, GLCCI1, GLI2, GLI3, GLIS3, GMDS, GMPPA, GOLGA6L1, GOLGA6L2, GOLGA8A, GPHRA, GPKOW, GPRC5B, GREB1L, GREM1, GRIPAP1, GRM4, GSDMD, GUK1, HAO2, HAS3, HCK, HDHD2, HEATR4, HES1, HIC1, HLA-C, HNRNPAB, HOXA10, HOXA11, HOXA3, HOXA4, HOXA5, HOXA6, HOXA9, HOXB3, HOXB4, HOXB5, HOXB6, HOXB7, HOXB8, HOXD3, HOXD8, HOXD9, HRCT1, HS6ST3, HSD17B1, HSD17B7, HSFX1, HYDIN, IBA57, ICE2, IDUA, IFI16, IFIH1, IGFBP3, INO80D, INPP5B, INTS1, IQGAP1, ITGA10, ITGB4, ITPR1, IZUMO3, JAM3, JRK, KCNF1, KCNIP2, KCNJ5, KCP, KCTD12, KDM3A, KDM4B, KIF26A, KLHL29, KLHL33, KRCC1, KRTAP26-1, LARP4B, LCP2, LDLRAD3, LEP, LEPR, LHX5, LIAT1, LIFR, LINGO1, LMAN1, LPAR6, LRP6, LRP8, LRRC15, LRRC37A3, LRRTM2, LSM1, LY6K, MACROD1, MAD1L1, MAEA, MAFA, MAFK, MAGI1, MAGIX, MAP3K7CL, MAPKAP1, MARCHF1, MARK2, MASP2, MATR3, MDGA1, MDGA2, MED27, MEIS1, MEIS2, MELK, METTL2A, MGAT5B, MICOS10, MICOS10-NBL1, MICU2, MIOS, MLLT3, MND1, MRM1, MROH5, MRPL57, MRPS25, MSI1, MTUS1, MYCBP, MYH15, MYH7, MYO3B, MYO5B, MYOZ1, NAGLU, NARS1, NAT1, NBPF12, NECTIN1, NEDD4, NEUROG2, NFAM1, NFASC, NFE2L2, NFE2L3, NGRN, NHEJ1, NKX1-1, NKX2-8, NKX6-1, NKX6-2, NLRP1, NNT, NOMO2, NPAS3, NPEPPS, NPR2, NR0B2, NRSN2, NRXN1, NSD3, NTM, NUCB1, NUDC, NUDT7, NUGGC, NUP205, NUP210, NXPH2, OBSL1, OC90, ODAD1, ODF1, OR11H4, OR2A1, OR2H2, OR2Y1, OR4C12, OR4C13, OR4C5, OR4N2, OR4N5, OR4Q2, OTOP3, OTUB1, OVCA2, PABPN1, PACRG, PAH, PARG, PARL, PATJ, PAX3, PAX6, PAX8, PAXBP1, PBX1, PCDH1, PCDH12, PCNX2, PDCD6, PDIA6, PDRG1, PDS5A, PEX11B, PHF20L1, PHKA2, PIEZO1, PIK3R5, PIK3R6, PKM, PKNOX2, PKP2, PLA2G4C, PLCB1, PLCG1, PLCL2, PLD5, PLEKHA4, PLP2, PLPP5, PLXNC1, POU2AF3, POU2F2, POU3F2, POU3F3, POU6F2, PPEF1, PPP1R12B, PPP1R13B, PPP2CB, PPP2R2B, PPP2R5A, PPP3CB, PRDM13, PRDM16, PRIM2, PRKRIP1, PRMT8, PRPF8, PRRT4, PRSS55, PSCA, PSMA6, PSMD14, PTPRT, QTMAN, RAB11FIP2, RAB28, RABEP1, RABEPK, RAD51B, RANBP2, RAPGEF3, RAPGEF5, RASAL1, RBM41, RBM46, RBM8A, RBPJ, RCN1, RCOR1, RECK, REEP1, RERE, RFLNB, RGPD1, RGPD2, RGS17, RGS6, RHD, RHPN1, RMND5A, RNASE10, RNF14, RNF145, RNF152, RNF17, RNF212, RNF220, RNF8, RNH1, ROCK1, ROCK2, ROPN1B, RORA, RORB, RPA1, RPA3, RPH3AL, RPS25, RPS6KA1, RPS6KB1, RRAGC, RRM1, RSPH9, RSPO3, RSRP1, RUFY1, S1PR1, SALL3, SAMD5, SAMSN1, SAP18, SAXO5, SCG5, SCHIP1, SCRT2, SDCCAG8, SDHA, SDS, SDSL, SELENON, SEPTIN12, SEPTIN7, SERP2, SF3B1, SGCZ, SH2B2, SHISA6, SIL1, SIM1, SIMC1, SIX3, SKA3, SKAP2, SLC18A3, SLC22A31, SLC25A12, SLC25A21, SLC28A3, SLC30A9, SLC35F5, SLC37A2, SLC37A4, SLC38A6, SLC39A11, SLC39A12, SLC45A1, SLC4A10, SLC5A3, SLC8A1, SLC9A3, SLCO3A1, SLFN11, SMAD1, SMARCA2, SMARCAL1, SMG1, SMG6, SMG8, SMIM22, SMO, SMOC1, SMR3A, SMYD1, SMYD3, SND1, SNRNP70, SNX8, SOBP, SOX1, SOX14, SPAAR, SPEG, SPG7, SPINDOC, SPON2, SPRY1, SPRY4, SRXN1, STAT3, STIM1, STK11IP, STK3, STK33, STMP1, SUV39H1, SVIL, SYF2, SYT17, TACC3, TANC2, TANK, TARDBP, TBR1, TCTN1, TENM3, THNSL1, THNSL2, THOC3, THSD7B, TIMM22, TIMM23, TLL2, TM9SF4, TMEM129, TMEM131L, TMEM175, TMEM179, TMEM198, TMEM200C, TMEM218, TMEM273, TMEM50B, TMEM87B, TMPRSS11E, TNKS, TNPO3, TOGARAM2, TOMM5, TOP1MT, TOP2B, TPBGL, TPPP, TPTE, TRAK1, TRAPPC4, TRIM29, TRIM37, TRIM49C, TRIM49D1, TRIM51, TRIM52, TRMT5, TRPS1, TRPV3, TSC22D1, TSNARE1, TSPAN9, TTC6, TUBA3C, TUBGCP3, U2SURP, UBE2E3, UBE2U, UBR3, UCHL1, UGGT2, UGT2B28, UMAD1, UMOD, UNCX, USP46, UVSSA, VMP1, VPS53, WAS, WDR75, WIPI1, WNK1, YTHDF3, ZBTB16, ZBTB18, ZBTB20, ZC3H3, ZC3H8, ZDHHC20, ZEB2, ZFAND3, ZFHX3, ZFHX4, ZFP2, ZFP62, ZFP90, ZFPM2, ZHX3, ZNF140, ZNF26, ZNF268, ZNF385B, ZNF479, ZNF500, ZNF503, ZNF516, ZNF600, ZNF605, ZNF608, ZNF610, ZNF679, ZNF717, ZNF727, ZNF774, ZNF808, ZNF84, ZNF98, ZNG1A
